Paper: PMC12168260
Source: Rummagene, which extracts columns of genes from supplementary tables. Genes are given as human symbols even where the study used another organism, and not in the table's order.

Column: 13020_2025_Article_1135.nxml-Table_3-Protein_target_ID
Genes (6): CHRM1 GSK3B GSTM1 PSEN1 PTPN1 SOD2
